Source: Rummagene, which extracts columns of genes from supplementary tables. Genes are given as human symbols even where the study used another organism, and not in the table's order.

Genes (31): ABCC4 ABR ATRX BNC2 CCDC7 CHD7 CPSF2 CSGALNACT2 EIF3D EIF4ENIF1 FGD6 GTF2E1 HAS2 ITCH KANK1 LCAT LMBR1 MAP3K4 MPP1 MSH3 PCNX2 PTK2 RAPGEF5 SLTM SMO STK39 TRABD2A TRPC1 UGGT2 UTRN VAPB
Column: peerj-11-16297-s001.xlsx-Metastasis-noMetastasis_diff-Gene
Caption: Differentially expressed circRNAs10 pairs of colorectal cancer patients compared between groups, differentially expressed circRNAs  Click here for additional data file

Genes (66): AATF ACACB AMOTL1 APBB2 ARHGAP26 ATP7A CASK CBFB CCSER2 CDC14B CDC40 CDCA7 CHD2 DMD DOP1B DUSP16 EHBP1 EPB41L2 EXOC6B FAM169A FBXL13 FUT8 GDI2 GPR155 GSDMB GSK3B GTF2I HECTD1 ITPR2 LIFR LRP6 MDN1 MRPS35 MSH3 MTRF1 NAALADL2 NEK6 NR3C2 PDE1A PGAP3 PKN2 PLCE1 PPP2R1B PPP2R3A PRIMPOL RAPGEF5 RCL1 REV3L RNF149 RPRD2 SATB2 SEMA3C SETBP1 SLAIN2 SLC25A24 SLX4IP SNX13 SVIL TMCC1 TRIT1 TULP4 UBA2 UGGT2 VPS13C VPS35 ZMYM2
Column: peerj-11-16297-s001.xlsx-Metastasis-norm_Metastasis_diff-Gene
Caption: Differentially expressed circRNAs10 pairs of colorectal cancer patients compared between groups, differentially expressed circRNAs  Click here for additional data file

Genes (343): ABCC1 ACACB ACVR2A ADGRB3 AFF1 AFF4 AGAP1 AGGF1 AGO2 AKAP12 AMOTL1 ANK3 ANKRD46 ANKS1B AP4S1 APOOL ARHGAP10 ARHGAP6 ARHGEF12 ARHGEF26 ARID2 ARSL ASAP1 ASH1L ATAD2 ATF6 ATOSA ATP2B4 ATRNL1 ATRX ATXN10 AURKA BACH1 BAZ2B BBS9 BDP1 BIRC6 BMP1 BNC2 BOC BRD1 BRIP1 BTBD10 BTBD7 CACNA1C CACNA2D1 CACNB2 CALD1 CAMK2G CARF CBFB CCDC158 CCDC7 CCDC91 CDC42BPA CDYL2 CEP112 CEP350 CEP70 CHD9 CHEK2 CLMP CLOCK CNTNAP3B CORO1C CPQ CREBRF CRPPA CSGALNACT2 CUL5 CUX1 DCUN1D4 DDX50 DEGS1 DEK DENND4C DENND5B DHRS3 DIP2C DMD DNAI4 DNAJC5 DUSP16 DYNC2H1 EDIL3 EIF4E3 ELF2 EPB41L2 EPB41L5 ERBIN ESCO1 ESYT2 EXOC6B EXOSC1 FAM13B FANCL FBXO7 FBXW4 FBXW8 FER FGFR2 FKBP8 FMN2 FNDC3A FNDC3B FOCAD FOXO1 FOXP1 FTO GABPB2 GALNT18 GDI2 GFRA1 GMIP GOLGA2 GOLGB1 GPHN GRB10 GRHL2 GRIP1 GTF2E1 GTF2F2 GUCY1A1 HACD1 HERC2 HIF3A HMGCL HOOK3 HTR4 HYCC1 IBTK IDE IFT38 IFT46 IFT81 IGF1R ILKAP INTU ITGA1 ITGA7 ITIH5 JCAD KANK2 KATNAL1 KCTD3 KDM1B KITLG KMT5B KNTC1 LARGE1 LARP4 LDLR LIFR LMBR1 LMTK2 LNPEP LPAR1 LPP LRBA LRP5 LRRFIP1 LUC7L3 MACC1 MACF1 MAPK8 MARCHF6 MBD2 MBNL1 MBOAT2 METTL24 MFN2 MKLN1 MPPED2 MRS2 MTCL1 MYH11 MYO9A MYOF NAALADL2 NBAS NDUFS1 NFIB NFX1 NID1 NKAP NNT NPAS3 NPEPPS NR2F2 NR3C2 NSD1 NT5DC3 NUDC NUP133 OAT OSBPL1A PARD3 PARD3B PBX3 PCCA PCDH7 PCMTD1 PCNX4 PCSK5 PDCD4 PDE3A PDE5A PDE8A PER3 PHACTR4 PHC3 PHF14 PIAS2 PIK3CA PIK3R1 PIP4P2 PLCE1 PLEKHH2 PLOD2 PLXNC1 POGZ POLI PPP1R12A PPP4R1 PPP4R3A PPP6R3 PRDM5 PREX2 PRICKLE2 PTK2 PTPN4 PTPRM PXYLP1 QKI RAB11FIP1 RAB18 RAB23 RAB6A RABGAP1 RALGAPA1 RANBP17 RARS1 RBM41 RBPMS RC3H1 RELL1 REV3L RGPD6 RHOBTB3 RIMS1 RNF13 RNF180 RNF216 RPAP2 RPS6KA5 SAFB SAMD4A SANBR SAR1A SCAF8 SCN7A SEC31A SEC62 SENP6 SETBP1 SGCE SH3PXD2A SHROOM3 SIPA1L2 SIRT5 SLC25A24 SLC35D2 SLC8A1 SLMAP SLX4IP SMAD5 SMARCA5 SMTN SNX27 SOBP SORBS1 SORCS1 SOX13 SPAG16 SPATA7 SSBP2 STAG1 STK3 STK33 STK39 STK4 STX1A STX6 SUN1 SVIL SWT1 SYPL1 TANC1 TBC1D1 TDRD3 THUMPD3 TMBIM4 TMEM116 TMEM161B TMEM184B TMEM245 TMEM71 TMTC2 TNFRSF1A TRAF3 TRIP10 TRIQK TRNT1 TTBK2 TTC13 TTC28 TTLL1 UBE2D2 UBE4B UBR3 UNC13B UQCRC2 USP6NL VAPB VASP VCL VPS13A VRK3 WDPCP WDR1 XPNPEP3 ZBTB1 ZCCHC4 ZCCHC7 ZEB1 ZFYVE16 ZMPSTE24 ZNF346 ZNF470 ZNF638 ZNF782 ZNF79 ZZZ3
Column: peerj-11-16297-s001.xlsx-nomet-norm_nomet_diff-Gene
Caption: Differentially expressed circRNAs10 pairs of colorectal cancer patients compared between groups, differentially expressed circRNAs  Click here for additional data file

Paper: PMC10637257
